Source: Rummagene, which extracts columns of genes from supplementary tables. Genes are given as human symbols even where the study used another organism, and not in the table's order.

Genes (14): CXCL9 CXCL12 CCL21 IL15 IL2 IL10 CCL2 CXCL10 TNFSF13B IL6 IL4 STIM1 CXCL13 EGF
Column: jslrt-64-166.nxml-Table_1-Ligands

Paper: PMC11528246
